Paper: PMC11833364
Gene lists read by software from the paper's tables and supplementary files (Rummagene). Names were converted to human gene symbols, whatever the organism studied; row order is not kept.

Column: tcr-14-01-340-supplementary.pdf-0-DEGs
Genes (30): AURKA, BIRC5, BMP1, CD276, CDC20, CDC25B, CDCA5, CENPA, CEP55, CFAP251, COL4A1, COL4A2, COL7A1, COLGALT1, FSCN1, GPRIN1, HOMER3, KIF2C, MFAP2, MRGBP, MYBL2, NETO2, PARP12, PKMYT1, PLK1, SH2D2A, TGFB1, TK1, TPX2, UBE2C

Column: tcr-14-01-340-supplementary.pdf-0-NRGs
Genes (30): ALOX15, CASP8, CHMP2B, CHMP4B, CYBB, CYLD, DNM1L, FADD, FAF1, FTH1, FTL, H2AC1, IRF9, MAPK8, MLKL, NLRP3, PARP1, PGAM5, PLA2G4A, PLA2G4B, PLA2G4E, PLA2G4F, RBCK1, RIPK1, RIPK3, RNF103-CHMP3, SPATA2L, TICAM1, TNFRSF1A, TRADD

Column: tcr-14-01-340-supplementary.pdf-0-Venn_filtered
Genes (25): BAX, BID, CAMK2B, EIF2AK2, FADD, FTL, H2AC11, H2AC13, H2AC8, H2AX, H2AZ1, IL1A, IL1B, IL33, IRF9, JAK3, PYGL, PYGM, SLC25A4, STAT1, STAT2, TNFAIP3, TNFRSF10B, TNFSF10, ZBP1

Column: tcr-14-01-340-supplementary.pdf-1-MMP9
Genes (31): ACOT7, AUNIP, AURKB, BLOC1S3, C1QTNF6, CCNB2, CDC45, CDC6, CDCA3, CDCA4, DLGAP5, HJURP, KIF4A, KPNA2, LAMC2, LOXL2, MMP1, NRM, PLAU, PRR11, PSMB2, PTK7, RAD51, SERPINH1, SHCBP1, SLC26A6, SLC52A2, TPBG, UBE2S, USB1, WDR53

Column: tcr-14-01-340-supplementary.pdf-1-USP21
Genes (31): BIRC2, BIRC3, CHMP2A, CHMP4A, GLUD1, GLUD2, GLUL, H2AC21, H2AC7, H2AC8, H2AX, H2AZ1, HMGB1, HSP90AA1, HSP90AB1, IFNA1, IFNA10, IFNA13, IFNA2, IFNA4, IFNA5, IFNA6, IFNA7, IFNA8, PLA2G4D, PYCARD, SLC25A4, SLC25A5, SLC25A6, VPS4A, XIAP

Column: tcr-14-01-340-supplementary.pdf-2-CKS1B
Genes (31): AATF, ARPC1B, BCL2L12, CDCA8, CDKN3, CLMB, EXO1, FOXM1, FZD2, HSD17B6, ISG15, KIF18B, LPCAT1, MAP4K2, MELK, MMP12, MTFR2, MTHFD1L, NCAPG, ORC6, PLOD1, SNX10, SPAG5, TACC3, TAGLN2, TEDC2, TMEM132A, TROAP, TTYH3, WDR54, ZNF707

Column: tcr-14-01-340-supplementary.pdf-2-IFNA14
Genes (31): CHMP1A, CHMP3, CHMP5, EIF2AK2, FAS, FASLG, H2AB1, H2AB2, H2AJ, IFNA16, IFNA17, IFNA21, IFNAR1, IFNAR2, IFNB1, IFNG, IFNGR1, IFNGR2, IL1A, IL1B, JAK1, JAK2, JAK3, MACROH2A2, MAPK10, MAPK9, PPIA, PPID, RNF31, TICAM2, TRPM7

Column: tcr-14-01-340-supplementary.pdf-3-TRIP13
Genes (31): AGRN, AP5Z1, ARFGAP1, BUB1, CA9, CBX3, CCM2, CCNE1, CDH24, CFL1, COL1A1, CTHRC1, DTL, EME1, EXT1, FBXL6, FEN1, GNA12, GTSE1, KIF23, MMP11, MSANTD3, NCLN, NDC80, OCIAD2, P3H1, PLOD3, RPN1, TMEM184B, TONSL, VAV2

Column: tcr-14-01-340-supplementary.pdf-3-CHMP1B
Genes (31): BAX, BCL2, BID, CAMK2A, CAMK2B, CAMK2D, CAMK2G, CHMP6, H2AC19, PYGB, PYGL, PYGM, SMPD1, STAT1, STAT2, STAT3, STAT4, STAT5A, STAT5B, STAT6, TLR3, TLR4, TNF, TNFAIP3, TRAF2, TRAF5, TYK2, VDAC1, VDAC2, VDAC3, ZBP1

Column: tcr-14-01-340-supplementary.pdf-4-ALG3
Genes (31): AIM2, ARHGEF1, ARTN, CCNB1, CDK1, CENPO, CIP2A, COL13A1, COL27A1, COL5A1, COL5A2, DEPDC1B, DNMT3B, EFNB1, GINS1, GNB5, HOXD11, INHBA, KIFC1, NCAPH, NEK2, NUTF2, PCLAF, PRIM2, RAD54L, RFC4, SLC38A7, SNAI2, SPINDOC, STX1A, TGFBI

Column: tcr-14-01-340-supplementary.pdf-4-SHARPIN
Genes (31): AIFM1, CAPN1, CAPN2, CASP1, CFLAR, CHMP4C, CHMP7, H2AB3, H2AC11, H2AC12, H2AC13, H2AC14, H2AC15, H2AC16, H2AC17, H2AC18, H2AC20, H2AC25, H2AC4, H2AC6, H2AZ2, IL33, JMJD7-PLA2G4B, MACROH2A1, PLA2G4C, SLC25A31, SQSTM1, TNFRSF10A, TNFRSF10B, TNFSF10, VPS4B

Column: tcr-14-01-340-supplementary.pdf-5-CCNF
Genes (31): ACOT9, ADA, ADAMTS2, CCNA2, CDT1, CENPN, CHEK1, CHST11, CHTF18, CKS2, CYRIB, E2F1, HOXD9, IFI6, IKBIP, IL11, KIF14, LY6K, MMP14, NDE1, PFN1, PPP1R18, PSMD2, RANBP1, RCC2, RTKN, RUVBL1, SPC24, TUBB, TXNDC12, ULBP2

Column: tcr-14-01-340-supplementary.pdf-6-STC2
Genes (31): AGTRAP, ATP6V1C1, BAX, BST2, C11orf24, CENPI, CERCAM, CGAS, COL12A1, FAAP24, GINS2, HMGB3, HOXD10, IFI27, ITGA5, KIAA0930, KIF22, KNSTRN, MCM2, MOGS, P3H4, PLXNA1, RNASEH2A, SAMD1, SLC20A1, SOCS1, SPC25, TMSB10, UHRF1, WDHD1, XRCC3

Column: tcr-14-01-340-supplementary.pdf-7-ORC1
Genes (31): ASF1B, CDC25C, CHST2, CKAP2L, DCBLD1, DDX39A, EIF5A2, FANCI, GMNN, HAUS8, HOXC13, HPRT1, HSP90B1, LIMK1, MARVELD1, MED30, NUF2, PLAUR, QSOX2, RACGAP1, RGS19, SERPINE1, SKA1, SLC16A1, SLC2A1, SLC2A6, SPRY4, TMEM138, TYMP, UBE2T, YEATS2

Column: tcr-14-01-340-supplementary.pdf-8-ADAM12
Genes (31): ACD, AP2M1, ATAD2, BRAT1, BRMS1, BUB1B, DNAJB11, DSCC1, ENTR1, IGF2BP2, IRF3, KIF18A, LMNB2, LRFN4, MARCKSL1, MCM10, MIIP, MYO1B, PDIA4, PDIA5, PMEPA1, POGLUT2, PRELID3A, PSRC1, PTTG1, RAB32, RAB34, RRM2, SNRPB, STK3, TRAM2

Column: tcr-14-01-340-supplementary.pdf-9-MED15
Genes (31): ACP5, BOP1, CCN4, COL4A5, DEPDC1, ECE2, GJC1, HOXC9, IMPDH1, IQGAP3, KLF7, MCM5, MED10, MORC2, MTBP, NUDT1, P4HA1, PACC1, PEDS1, POLD1, PRC1, PTHLH, RAC2, RECQL4, SKA2, TCF3, TEDC1, TREM2, TTK, YDJC, ZWINT

Column: tcr-14-01-340-supplementary.pdf-10-ANLN
Genes (31): ADAM8, CENPE, DTYMK, ECT2, EIF2AK2, ELF4, ERF, FBXO45, FST, FUCA2, GSDME, INF2, KIF20A, MAD2L1, MKI67, PFDN2, PTGFRN, RAD51AP1, RTN4R, S1PR5, SEMA4F, SLC3A2, SLC75A1, SMS, SPATS2, TIMELESS, TIPE1, TP53I13, UCN2, XRCC2, ZIC2

Column: tcr-14-01-340-supplementary.pdf-11-POLA2
Genes (31): ABL2, ADPGK, C1orf216, CDCA2, CENPF, CLSPN, DIPK1A, E2F7, ENO2, ESM1, FANCA, FOXD1, HASPIN, HMMR, HOXB7, KIF3C, MAD2L2, MCM4, MCM7, MFSD12, MOB3A, NCBP2, NXPH4, PARP14, PSMC3IP, RMI2, SIAH1, SKA3, SLC15A3, SLC19A1, STARD4

Column: tcr-14-01-340-supplementary.pdf-12-PLCG1
Genes (31): ARHGAP11A, ATP1B3, CENPL, CLPTM1L, COL3A1, CTSV, FADS3, FANCB, FMNL3, HOXD8, HTATIP2, IGSF8, KNTC1, LAMB1, MGME1, MND1, NCS1, OIP5, PCED1B, PGF, PIF1, PLEK2, PYCR3, RAB31, RELT, TBC1D31, TCOF1, TCP11L1, THY1, TOP2A, XYLT2

Column: tcr-14-01-340-supplementary.pdf-13-CHPF2
Genes (31): ADAMTSL2, ADAR, CAMK2N2, CCT5, CEP131, COL16A1, CXCL13, DSN1, GALNT2, GPR176, HOXA1, HOXA10, IER5L, KIF26B, KRT17, LAMB3, MAN1B1, NEIL3, NUSAP1, PDPN, PIMREG, PLA2G7, PLK4, RHEBL1, SFXN3, SPHK1, STAT2, TAP2, TNFRSF12A, TNFRSF4, WNT7B

Column: tcr-14-01-340-supplementary.pdf-14-ZFP64
Genes (31): B3GAT3, B3GNT4, CHN1, CKAP2, CLIC4, CMSS1, COL1A2, COTL1, DBF4B, ERCC6L, FGD6, FOXF2, FXYD5, HOXC11, HROB, IFI35, KIF11, LGALS1, LRR1, NMI, NUDCD1, PIK3CD, PVR, RCN3, RIPK2, SAC3D1, SENP5, SHFL, SOX12, SPARC, STK10

Column: tcr-14-01-340-supplementary.pdf-15-GRIN2D
Genes (31): ASPM, BICD1, CCSAP, COL10A1, COL5A3, COL6A1, CTSC, CYP27B1, DPF1, EMC1, FKBP9, FNDC3B, GALNS, GALNT18, H4C9, ITGA6, JOSD1, LAMA3, LPAR2, MSN, MTERF3, MTFR1, MYO10, PDLIM7, RHBDD3, RHOC, RPA3, RPS6KA4, SCRN1, STK17A, VMP1

Column: tcr-14-01-340-supplementary.pdf-16-COL6A3
Genes (31): ACTL6A, ADCK5, APLN, C18orf54, CAVIN3, CENPM, DCLRE1B, FAM167B, FANCE, FIRRM, H3C10, HOXC6, IGFBP7, LASP1, LRRC8C, MMD, NAGS, NEMP1, NREP, NRIP3, OASL, ODF2, P4HA2, PCNA, POC1A, POLE2, POLR2H, SHOX2, SLC39A4, STMN1, ZNF114

Column: tcr-14-01-340-supplementary.pdf-17-VRK1
Genes (31): ADAMTS12, ADISSP, ANGPT2, ARHGEF39, BAK1, CDH3, CDK2, CORO1C, DDX11, EVA1B, FADS1, FSTL3, GGH, GLA, GNGT1, KAT2A, MASTL, MCUB, MINPP1, MRPL47, NAT14, PHLDB2, POLQ, POSTN, PPT1, SKP2, SLC44A1, SPOCD1, STIL, UAP1L1, ZNF281

Column: tcr-14-01-340-supplementary.pdf-18-IFI44
Genes (31): ADAMTS7, APP, CSGALNACT2, DDX60L, DUSP14, EPSTI1, FAM111A, FAP, FOXS1, KHDC1, KNL1, LGALS3BP, LSR, MARK1, MCM6, MIF, MMP13, MMP3, PCSK9, PROCR, PXN, RFWD3, RSRC1, SLC11A1, TAF1A, TAPBP, TEAD2, TMEM106C, TOP1MT, XPR1, ZWILCH

Column: tcr-14-01-340-supplementary.pdf-19-RBP1
Genes (31): APBA2, ASAP1, BRCA1, C6orf141, CDK4, COL6A2, DIAPH3, DNA2, EPHB2, EPHB4, FANCG, GMPS, HOXC4, ITGB4, LAPTM4B, MFHAS1, NASP, NCAPD2, NCF2, NICOL1, NID1, PIEZO1, PLBD2, PSMG3, PTK2, SLC25A22, SQLE, STX2, TM4SF19, TTPAL, TYMS

Column: tcr-14-01-340-supplementary.pdf-20-TCIRG1
Genes (31): ADAMTS14, ARID3A, CALU, CCDC14, CEP72, CHPF, DBF4, DNMT1, DONSON, FAM219A, FJX1, FN1, GSDMD, H1-10, H2AC11, H2AZ1, H2BC5, KLHL5, L3HYPDH, LY6E, MICB, OSBPL3, PTDSS1, PXDN, SGO2, SHC1, SMTN, SP100, TAP1, TMC7, TUBB3

Column: tcr-14-01-340-supplementary.pdf-21-PDE7A
Genes (31): BEX3, CBLB, CCDC77, CHST15, CIBAR1, DTX3L, DUSP9, ENAH, EXOSC4, FBLIM1, GANAB, H2BC12, HMGA2, HTRA3, ICAM5, IFI16, IRF9, ITGA3, LIMD2, LUM, MB21D2, MICAL2, MIS18A, MTHFD2, NLRC5, PAQR4, POFUT1, SNAPC1, STON2, SUGCT, TRAIP

Column: tcr-14-01-340-supplementary.pdf-22-GREM1
Genes (31): ABCD1, ANP32E, APOL1, ATP2C1, BID, BLM, BNC1, BORA, CENPW, FERMT1, FEZ1, FLNA, GPR153, GPX8, H2BC9, HERC5, HLA-A, ITGA1, LAMC1, NCAPG2, NELL2, OAS2, OAS3, PLPP4, SH2D5, SLC1A5, SLC36A1, TBL1XR1, TMEM44, TNFRSF10B, ZIC5

Column: tcr-14-01-340-supplementary.pdf-23-PRNP
Genes (31): ANXA5, APMAP, APOBEC3B, ASPHD2, BCAS4, C12orf75, CCL11, CHAF1A, CHEK2, CNPY4, EN1, FAM89A, FANCC, FKBP10, FMNL2, GAST, HELZ2, HOXC10, HOXC8, HTRA1, LAMP5, PBK, PHF19, PTPN12, RAD21, RFC5, RFLNB, SCG5, TPST1, USP18, ZNF697

Column: tcr-14-01-340-supplementary.pdf-24-UBE2L6
Genes (31): C2, CAD, CENPH, CLSTN1, CNPY3, CPNE1, CPXM1, CTSZ, DDIAS, DNAH17, DNASE2, FADD, FBXO5, H2AC13, H2AX, HLA-B, LOXL3, LRRC8D, PAK2, PSMB9, RSAD2, SEMA7A, SGO1, SPP1, STAT1, THEMIS2, TOX2, TREM1, TRIM59, TSPAN10, TSPAN9

Column: tcr-14-01-340-supplementary.pdf-25-KREMEN2
Genes (31): AJUBA, AMIGO2, B3GNT9, BGN, CBX2, CHST7, CTLA4, DCBLD2, EHD2, EMP3, FKBP14, FZD6, GALNT10, GPR4, HLA-F, JAG1, MCM3, MET, MPP3, NOX4, NUP107, PDGFRB, PLXND1, PML, PNMA1, SKIL, SLC16A3, TCF19, TNFRSF25, UBXN7, XXYLT1

Column: tcr-14-01-340-supplementary.pdf-26-ATAD5
Genes (31): AEBP1, BRCA2, CD109, CDR2, CLEC11A, CYP27C1, DLX1, EXT2, FBXO41, GLS, HELLS, HEYL, HLA-C, JAG2, LAMA5, LRRC3, LTBP1, MCM8, MMP17, MSC, MSH6, NRSN2, PDGFA, PLAC1, PLD6, SACK1H, SIGMAR1, SLC39A13, THSD1, TMC8, VOPP1

Column: tcr-14-01-340-supplementary.pdf-27-NFKBIE
Genes (31): APBB2, B4GALNT1, C3orf52, CCDC24, CDC7, CMTM3, DVL3, ERFE, FOXP3, FTL, GALNT6, GNAI1, H2BC17, HOXD13, IL24, ITM2C, LHX5, LRP8, MMP19, NAV1, OSR2, PTPRK, RELB, RGS4, RRAS2, SLC7A5, TICRR, TMEM200B, TMTC3, TRIB3, TRPM2

Column: tcr-14-01-340-supplementary.pdf-28-PRIM1
Genes (31): AFAP1L2, BMP8A, C1QL1, CASK, CDK18, CIT, CSF2, ESCO2, GBP5, GINS4, GPR39, HENMT1, HES4, IL4I1, ITPR3, KDELR3, KIRREL1, KLHDC7B, LHFPL2, NID2, NLGN2, OLFML2B, P3H2, PGGHG, PLOD2, RFC3, RIGI, RTTN, TMEM263, TMEM92, TNFRSF9

Column: tcr-14-01-340-supplementary.pdf-29-F2RL2
Genes (31): ATP13A3, BRIP1, CENPK, CENPU, COL4A6, CTSL, DDX60, FCGR2A, GFI1, GNLY, IGSF3, IL15RA, IRF7, ITGAX, KHDC1L, LAMP3, LIG1, LRP12, MMP10, NPNT, NRBP2, PCDH17, PSTPIP1, SLC17A9, SLC1A4, TMEM158, TNFRSF18, TNFSF4, TOPBP1, WDR76, WNT2

Column: tcr-14-01-340-supplementary.pdf-30-F2R
Genes (31): ACVR1, ASPN, BFSP1, CAV1, CDR2L, CELSR3, CLEC7A, COL11A1, DEPDC7, FCGR3A, GGT5, GPR161, HPS3, HTR7, ID3, IL2RA, KIF20B, KIFC2, LHB, MDFI, NKD2, NMB, NSD2, P4HA3, PFKFB4, RDH16, SCD5, SMC2, TENM2, TFRC, ZNF469

Column: tcr-14-01-340-supplementary.pdf-31-RAI14
Genes (31): APOC1, BLACAT1, CCNP, CDCA7L, CDH11, CLCN2, DPY19L1, ENTPD7, FAM111B, H2AC8, HAP1, HOXA11, IBSP, IFIT3, LBH, LRRC15, NDRG1, NTM, OLFML2A, PAG1, RFTN1, RUNX3, SEC61G, SLAMF8, SMOX, TNC, TRIO, TUBA1B, WARS1, XAF1, XCL1

Column: tcr-14-01-340-supplementary.pdf-32-TP63
Genes (31): ABCG1, APOL2, BASP1, EIF4EBP1, EMILIN1, ERVMER34-1, EZH2, FOXL1, GPR158, IFITM3, IL7R, KCNJ8, MYO5A, NUP62CL, PDCD1LG2, PILRA, PPP1R14C, PPP4R4, PROC, PRR5L, ROR2, SCARB1, SLC52A1, SMIM3, SPAG4, SYDE1, TDO2, TFAP2E, TGFB1I1, VEGFA, ZP3

Column: tcr-14-01-340-supplementary.pdf-33-ST6GALNAC2
Genes (31): ARSI, BAIAP2L2, CAV2, CD70, CMPK2, CNGB1, COPZ2, DDIT3, DLX5, DLX6, EMILIN2, FBN2, GJB3, GPR68, H2BC11, HAPLN3, IFI44L, IFIH1, IFIT2, KIF15, LAMA4, LMNB1, NEK6, NRG1, PLSCR1, SGPP1, SLC39A14, SULF1, TBX2, TENM3, THBS2

Column: tcr-14-01-340-supplementary.pdf-34-GPC1
Genes (31): ACTN1, ADAM19, ADTRP, ANO1, BMF, CALD1, CD300LF, CEACAM19, CHSY3, COL18A1, CXCL10, DSG2, ECE1, EDDM13, HES2, HMGB2, ICOS, LARGE2, MATN3, MCAM, OSCAR, PABPC1L, PLEKHG4B, PRKDC, RASL11B, RGS20, RTP4, SDS, SMC4, TINAGL1, TSPAN15

Column: tcr-14-01-340-supplementary.pdf-35-FADS2
Genes (31): APOE, CDK5R1, CDK6, COL8A1, CSPG4, DRAM1, EN2, ETS1, FCHO1, FGFR4, GJB4, GLIPR1, GPSM1, HAGHL, HK3, HLTF, IFIT1, IGF2BP3, IGFBP3, ITGAV, LAG3, LIMA1, LYPD1, MEIS3, MMP2, MT1F, MYO1G, SCARF2, SLC4A3, SLC7A8, TRPV3

Column: tcr-14-01-340-supplementary.pdf-36-HIP1
Genes (31): ANKRD13B, ARSJ, ASNS, CD86, CREG2, DDIT4, DLX2, EVA1A, FAM241B, FCER1G, FOXL2, GAREM2, GJA1, GLIS1, GLIS2, HIF1A, HOXB9, ICAM1, IFITM1, LOX, MELTF, NFE2L3, PAEP, PDGFB, PYGL, RNASE10, SH2B3, SHISAL1, TIGIT, TMEM204, TNFAIP3

Column: tcr-14-01-340-supplementary.pdf-37-IQCG
Genes (31): BAG2, CCL5, CDCA7, CSRP2, CXCL11, CXCL9, DNM1, EGFL6, GOLIM4, IL1A, ITGA11, LTO1, MEST, MISP, MX2, MYH10, NRP2, PAPLN, RASGEF1A, RENBP, RPL39L, SLAMF9, SLC7A7, STEAP1B, STRA6, TGFB3, TNFAIP6, TRAF1, TWIST1, ZBP1, ZNF367

Column: tcr-14-01-340-supplementary.pdf-38-FNDC1
Genes (31): C1S, CELSR1, CILP2, COL22A1, CPNE7, CTSK, FOLR3, GNG8, GPNMB, GSDMB, GUCY1B1, HLA-G, IGSF9, IL12RB2, IL18BP, ITPKA, JAK3, KCNE4, NEFL, ODC1, PRTFDC1, SDK2, SEL1L3, SLC12A8, SLC28A3, SULF2, TMEM97, TNFSF9, TSHZ3, VCAN, WNT7A

Column: tcr-14-01-340-supplementary.pdf-39-RCOR2
Genes (31): ABCC1, ADAMDEC1, ADM, ARHGAP4, BCAT1, BCL2A1, CALHM6, CCL3, CDK14, CSAG3, CXCL8, FLRT2, GABRE, H4C8, HAS3, HAVCR2, IGFL2, KRT9, LAYN, LHX2, LILRB4, LTBP2, OAS1, OLR1, PCDHGC5, PNCK, PPFIA1, PRAME, SIGLEC12, SLCO1B3, SLFN11

Column: tcr-14-01-340-supplementary.pdf-40-FOXRED2
Genes (31): AQP9, C5AR1, CD248, CSAG2, FAT1, FAT2, GBP1, GZMB, H3C4, IDO1, IGF2BP1, IL27RA, IL36G, JADE2, LAMA1, LFNG, LPAR3, MST1R, MX1, NT5E, NUAK1, NUDT11, PI15, RAC3, SDK1, SEMA3C, SYNGR3, TNFSF10, TNS4, UPP1, VEGFC

Column: tcr-14-01-340-supplementary.pdf-41-C1QTNF1
Genes (31): ABCC5, ACKR3, ASCL2, ASPHD1, BMP2, CPA6, DKK1, ETV4, FOXC2, FPR3, GFPT2, H2BC8, IL32, IRX4, KIAA1549L, KYNU, NOTUM, NPW, OLFM2, PKP1, PRSS23, RASD2, RHBDL1, RHEX, S100A2, SCD, SCNN1D, SERPINA1, SERPINE2, STC1, TOR4A

Column: tcr-14-01-340-supplementary.pdf-42-MDK
Genes (31): BATF2, CCL20, CD7, CHST1, CLMP, CRISPLD2, DHCR7, DKK3, GDPD2, GOLGA7B, GPX7, HAS2, HKDC1, HORMAD1, IL1B, KRT16, KRT5, LTB, LURAP1L, MAGEA6, MXRA8, OSM, PADI3, PFN2, PIM2, RPE65, SFN, SLC38A5, SLC6A2, SPON2, SYNDIG1

Column: tcr-14-01-340-supplementary.pdf-43-MAGEA3
Genes (31): ABCA12, AMTN, BCAM, CARD11, CASP14, CCL18, CDKN2A, CHIT1, CNTNAP2, COL17A1, CSAG1, CTXN1, DERL3, EGLN3, EPCAM, FIBCD1, GOLGA8A, GRP, GTSF1, IGFL3, ITGB6, LEMD1, LOXL1, MAGEA4, MMP28, NGF, PCOLCE, PRF1, SEZ6L2, SOST, WNT10A

Column: tcr-14-01-340-supplementary.pdf-44-CALB1
Genes (31): ADAM23, ADAMTS15, ASPRV1, BARX1, C1QB, CCNA1, CLCA2, EDIL3, FABP6, FBXO2, FOXE1, HEY1, IL20RB, ISLR, KPLCE, KRT6A, KRT6B, KRT75, LCE1F, MAGEA11, MMP7, MXRA5, OR2I1, PTPRZ1, SACK1A, SHISA2, SLC7A11, SPOCK1, TMEM45A, UCHL1, WFDC5

Column: tcr-14-01-340-supplementary.pdf-45-KRT14
Genes (31): ADH1B, ARSF, ATP6V0A4, C1QTNF12, CIDEC, COXFA4L2, CRISP3, CST1, CXCL1, DSC1, FABP5, GPD1, HMGCS2, IGLL5, KRTDAP, LCE3D, MAGEB2, MYOC, MYZAP, NRG2, PLIN1, PRR9, PTGS2, S100A7, S100A7A, SFRP4, SLC27A6, SPINK6, SPRR2G, TMEM132C, WFDC12

Column: tcr-14-01-340-supplementary.pdf-46-FAM107A
Genes (31): AQP4, AQP7, C16orf89, C9orf152, CAB39L, CCL14, CFTR, CGNL1, CLEC3B, COBL, CYP2F1, CYP4B1, EDN3, FAM3D, FMO2, GPD1L, GREM2, GYS2, KLHDC7A, MUC21, MYRIP, NDRG2, PEBP4, PLIN4, PLIN5, PPP1R1A, RORC, SH3BGRL2, SLC38A3, TRARG1, ZBTB16

Column: tcr-14-01-340-supplementary.pdf-47-TMEM238L
Genes (31): AGFG2, ANGPTL1, CCDC160, CIDEA, CRYM, DHRS7C, DYNAP, ECRG4, ESRRG, FUT6, GGTA1, GNA14, GPT, KRT40, LPO, MAL, MAPT, MT1A, NUCB2, PIP, RRAGD, SLC2A4, SLC6A1, SMCO1, SMIM5, SORBS2, STATH, TF, THRSP, TMPRSS11B, VSIG2

Column: tcr-14-01-340-supplementary.pdf-48-TIMP4
Genes (31): ABCA8, ACOX2, ASB11, CAPN5, CPEB3, CRNN, EMP1, ENTREP1, ETFDH, FAM3B, FBXO40, FNDC5, KAT2B, KRT4, MUC7, MYLK3, PAIP2B, PDK4, PLA2G2A, PPP1R3C, PRH1, PRH2, PYGM, RNF224, SCIN, SELENBP1, SLC16A7, SORBS1, SPX, TMEM213, ZG16B

Column: tcr-14-01-340-supplementary.pdf-49-PLAC9
Genes (31): ARHGEF10L, C6orf58, CDNF, CHST9, DEPTOR, DLK1, ENDOU, EXTL1, FAM149A, FAM240C, FBP2, GPX3, HPGD, KLF15, LAMB4, LRRC2, LRRC26, MINDY1, MUC22, NR3C2, NT5C1A, PERM1, PI16, PLP1, PRB3, PRKN, SASH1, SLC4A4, SLC5A8, SPNS2, TMEM100

Column: tcr-14-01-340-supplementary.pdf-50-KRT32
Genes (31): AQP5, ASB12, C15orf62, C7, CA3, CA6, CAPN14, CEACAM1, CHRDL1, CHRM1, CIMIP2B, CLCNKB, CXCR2, CYP3A5, FABP7, GJB1, GPT2, ITM2A, KLHL33, KRT33A, LDHD, MGLL, PEG3, PPARG, PPARGC1A, SAMD5, SCNN1B, SLC13A2, TLE2, UBL3, ZNF844

Column: tcr-14-01-340-supplementary.pdf-51-PRR4
Genes (31): ABRA, ALDH1L1, ANXA9, AOX1, ATP13A4, B3GNT6, BARX2, CAPN6, CEACAM7, CFD, CHAD, CKMT2, CLCA4, COX7A1, F10, GDF10, HLF, HOPX, HSPB6, KRT36, KRT78, MPC1, MUC15, NFIX, PGM5, PLEKHA6, PPP1R3A, SHROOM3, STRIT1, TCEAL2, TNXB

Column: tcr-14-01-340-supplementary.pdf-52-METTL7A
Genes (31): AMOT, AMPD1, ANK2, ANO5, ASB10, BCAS1, BMP3, CASQ1, CRTAC1, CTTNBP2, CYP2J2, DKK4, FRZB, GCNT3, GDPD3, GMDS, LRRN4CL, LTF, MAB21L4, MAML3, MKRN2OS, MMRN1, PAX9, S100A1, SLC16A6, SLC6A4, SNX31, SPATA18, STAC2, TM7SF2, UPK1A

Column: tcr-14-01-340-supplementary.pdf-53-SCARA5
Genes (31): ACKR1, AGBL1, AIF1L, ANGPTL7, ANKRD35, APOD, ATP1A2, BOC, BTC, CAVIN2, CLU, CNTFR, CYP11A1, CYP4F12, EPB41L4A, EPHX2, FCER1A, FXYD1, FYCO1, LDB3, MFSD6L, MYOM1, PADI1, PCDH1, PRKAA2, PRSS27, SLC25A34, TGM3, TJP3, TSPAN8, VIT

Column: tcr-14-01-340-supplementary.pdf-54-IL36A
Genes (31): ACACB, ATP2A1, CCDC60, CLDN11, CLDN8, CLIC5, CRACDL, CSRNP1, GGT6, GNG7, HP, ID4, IKZF2, LPIN1, MLIP, MYL3, MYOZ3, NCMAP, PADI2, PPL, PPP1R12B, PPP1R1B, RBM47, SCGB2A1, SFTA2, SH3BGR, SLC25A4, SPINK5, ST6GALNAC1, SYNGR1, TGFBR3

Column: tcr-14-01-340-supplementary.pdf-55-PLEKHB1
Genes (31): AADAC, ACADSB, CA13, CALML6, CAPN3, CIMAP2, CLDN10, CPEB4, ENPP4, EXPH5, FITM1, GAS7, GFRA1, GULP1, HHATL, HSPB8, IL33, KLHL38, KRT13, KRT3, KRT76, MYOZ1, SERPINA5, SERPINB11, SLC44A3, SLC9A4, SORT1, TFF3, THSD4, TMPRSS2, TTC9

Column: tcr-14-01-340-supplementary.pdf-56-TRNP1
Genes (31): ACER1, ACP3, ADHFE1, ANXA1, BEX4, BICDL2, CMA1, CMYA5, COQ8A, EYA2, FUT3, GABRP, HJV, HS3ST1, LMO7, LMOD1, MACC1, MB, MYH6, MYH7, OCLN, OGN, PHYHIP, PLN, PPM1L, PRR15L, PSCA, TMEM125, TP53INP2, VSIG10L, VWA5A

Column: tcr-14-01-340-supplementary.pdf-57-SMYD1
Genes (30): ADGRF1, ADPRHL1, CEACAM6, CH25H, CST4, CXCL17, DEGS2, DMBT1, EHF, GALNT12, GATM, ICA1, KLHDC8A, LDLRAD1, MPZ, MYBPC1, MYOM2, PHKG1, PIGR, PKIA, PROM1, SCEL, SCN4A, SLC25A23, SMTNL1, SMTNL2, SYPL2, TMEM52, UCP3, WIF1

Column: tcr-14-01-340-supplementary.pdf-58-DUSP29
Genes (31): ABLIM1, ADH1C, ALDH1A1, AZGP1, BPIFB2, BSPRY, CACNG6, CAMK2B, CD24, CLDN23, CRYAB, ENO3, FGF7, FNDC4, KLHL40, KRT23, LIMCH1, MANSC1, MPP7, MUSTN1, MYH2, OXGR1, PLEKHA7, SCNN1A, SLC1A1, SLC25A25, SLC37A1, SVIP, TMC5, VGLL2, ZFP36

Column: tcr-14-01-340-supplementary.pdf-59-ZSCAN18
Genes (31): ABI3BP, AGR3, C4orf54, COX6A2, CYP2E1, EIF4EBP3, ELF5, EPS8L1, FOLR1, FOS, IL34, INSYN1, LNX1, MAMDC2, MAOB, MYADML2, NEBL, NRAP, PGCKA1, RNF225, SCGB1A1, SFRP1, SLC5A1, SPRR3, SPTSSB, TCEA3, TPRG1, TRDN, TRIM55, TXLNB, USP2

Column: tcr-14-01-340-supplementary.pdf-60-CHL1
Genes (30): ALOX12, APOBEC2, BLNK, C10orf71, CACNA1S, CCL28, CDO1, CGN, CILP, DDIT4L, DUSP1, FHL1, FUT2, KBTBD12, LMOD2, LMOD3, MYO5B, MYOT, OBSCN, PITX1, SCGB3A1, SMARCD3, SPDEF, SPINK7, TMEM38A, TNNC2, TSPAN12, TTN, VWA2, XIRP2

Column: tcr-14-01-340-supplementary.pdf-61-EGR1
Genes (31): ALPK3, BPIFA1, BPIFB1, CAND2, CLDN17, CYP4X1, CYSRT1, DNASE1L3, DUSP26, KLHL41, LRRC39, MLPH, MUC5B, MYH11, MYO5C, PLEKHS1, PTGDS, PTN, RASAL1, RNF208, SCGB3A2, SERPINB1, SGCG, SOD3, SRL, STX19, SYT8, TCN1, TESC, TGM5, UGT1A8

Column: tcr-14-01-340-supplementary.pdf-62-MUC5AC
Genes (31): ATP10B, ATP6V1C2, BNIPL, CCL2, CEACAM5, CHPT1, CKM, CLDN4, CLEC10A, DEFB1, GALNT5, KIT, KLK12, LRG1, LYVE1, MYOZ2, NOS1, PHYHD1, RAB11FIP1, RHCG, RNF150, RNF222, SGCA, SLURP1, SYNPO2L, TCAP, TFF1, TMEM45B, TMPRSS11E, TNNI2, ZBTB7C

Column: tcr-14-01-340-supplementary.pdf-63-TNNC1
Genes (31): ACTA1, ACTN2, ANKRD2, AQP3, CHI3L2, CRAT, CYP2C18, DBNDD1, DIO2, FABP3, HSPB7, KLK11, KLK13, LYZ, MFAP4, MUC20, MYL2, MYPN, NEB, PBX1, PLAAT1, RAET1E, RGMA, RPL3L, SCARA3, SLPI, SMPX, TMOD1, TMPRSS11A, TNFRSF19, TNS1

Column: tcr-14-01-340-supplementary.pdf-64-PDZRN3
Genes (31): AGT, C1orf116, CAV3, CLIC6, CSTB, CXCL12, DPT, EEF1A2, FOSB, FOXA1, GAMT, GSTA1, HRC, JPH2, KRT84, LCN2, LYPD2, MGP, MYH14, MYL1, MYLK2, NCCRP1, ODAM, RBM24, SLC7A4, STEAP4, STYXL2, SYNM, TRIM63, UGT1A7, UNC45B

Column: tcr-14-01-340-supplementary.pdf-65-SLC34A2
Genes (31): ACHE, ALDH3A1, ASB5, CLIC3, ECHDC3, LDOC1, LGR6, MGST1, MT1M, MUC4, MYF6, MYL11, MYO18B, NKX2-3, NR4A1, NYNRIN, PAX1, PCP4L1, PLAAT3, POF1B, PRSS3, PRUNE2, RBP4, RBP7, SCNN1G, SLC16A9, SLC7A2, SLN, SPTB, SYNPO2, TENT5B

Column: tcr-14-01-340-supplementary.pdf-66-PRELP
Genes (31): ABO, ADH7, CACNG1, CD207, CP, CSRP3, CYP4F22, DAPL1, DES, DHRS9, ELAPOR1, ELF3, EPHB6, EPHX3, FCGBP, GBP6, GLYATL2, IP6K3, KRT7, LIPH, MYBPC2, NMRK2, NPPC, OTOP3, STAC3, SULT2B1, SUSD4, TGM1, TNNT3, WFDC2, XIRP1

Column: tcr-14-01-340-supplementary.pdf-67-TRIM54
Genes (29): A2ML1, AGR2, ANKRD1, ATP12A, CASQ2, CES1, CLDN3, CLDN7, CNFN, CRCT1, CWH43, FAM25A, FDCSP, FLNC, IGFBP5, IL1RN, KRT24, LYNX1, MSMB, MYH1, PDLIM3, PLAC8, PPP1R27, RPTN, SELENOP, SERPINB2, SLC44A4, TNNI1, VSIG8
